Paper: PMC11996806
Source: Rummagene, which extracts columns of genes from supplementary tables. Genes are given as human symbols even where the study used another organism, and not in the table's order.

Column: fimmu-16-1554835.nxml-Table_2-Main_Target_Gene_Protein
Genes (6): SMAD3, CCL15, SQLE, SLC2A1, SLC1A5, HK2
